Paper: PMC12848743
Gene lists read by software from the paper's tables and supplementary files (Rummagene). Names were converted to human gene symbols, whatever the organism studied; row order is not kept.

Column: OncolRes-34-73179-s001.docx-0-Gene
Genes (7): ACADL, CD163, CD86, MRC1, SDHA, SORD, VEGFA
